Source: Rummagene, which extracts columns of genes from supplementary tables. Genes are given as human symbols even where the study used another organism, and not in the table's order.

Genes (7): CCL7 VEGFA CXCL2 IL6 CCL4 CCL2 CXCL1
Column: jci-136-205829-s084.xlsx-Fig_2B-Unnamed_0; jci-136-205829-s084.xlsx-Fig_4O-Unnamed_0

Genes (5): CCL3 CCL7 IL6 CXCL1 CXCL2
Column: jci-136-205829-s084.xlsx-Fig_S5E-Unnamed_0

Paper: PMC13528920
